Gene lists read by software from the paper's tables and supplementary files (Rummagene). Names were converted to human gene symbols, whatever the organism studied; row order is not kept.

Genes (9): C4A, C5, C2, C7, C6, C9, C12orf57, SUPT20H, C3
Column: pone.0338625.s002.docx-0-Unnamed_3

Paper: PMC12697992
